Paper: PMC12527916
Gene lists read by software from the paper's tables and supplementary files (Rummagene). Names were converted to human gene symbols, whatever the organism studied; row order is not kept.

Column: 41556_2025_1760_MOESM2_ESM.xlsx-Supplementary_Table_1-Unnamed_0
Genes (1200): AARS1, AARS2, ABAT, ABHD11, ABI1, ABRAXAS1, ACADL, ACOX1, ACSBG1, ACTMAP, ACTN4, ADAM17, ADAM28, ADAMTS13, ADAMTS14, ADAP1, ADGRA2, ADGRF3, ADGRV1, ADISSP, ADM, ADPRH, ADRA2B, ADRB3, ADSL, AFAP1L1, AGPAT5, AGXT2, AIPL1, AKAP1, ALDH16A1, ALDH3A1, ALG11, ALG3, ALOX12B, ALS2, ANAPC10, ANGPTL1, ANKEF1, ANKRD49, ANKRD60, AP1G1, AP2S1, APOE, ARF3, ARFGAP1, ARFIP2, ARHGAP35, ARHGAP44, ARHGEF1, ARHGEF12, ARHGEF15, ARIH1, ARL15, ARMCX5-GPRASP2, ARPC5L, ARRB2, ASMTL, ASPA, ASPSCR1, ATL2, ATM, ATP2B3, ATP4A, ATP6AP1, ATP6AP2, ATP6V0D1, ATP6V1A, ATP6V1B2, ATP6V1D, ATP6V1E2, ATPSCKMT, AURKA, AURKB, B3GNT2, B3GNT8, B4GALNT2, BABAM1, BABAM2, BAHCC1, BBIP1, BCAP31, BCAS2, BCAT2, BCCIP, BCL2L12, BEND7, BEX1, BEX5, BHLHE41, BHMT2, BMAL2, BOP1, BORCS6, BRAT1, BRD4, BRK1, BROX, C11orf16, C16orf54, C17orf107, C19orf47, C1QTNF4, C1orf122, C5AR1, C6orf141, CA4, CABIN1, CABP1, CABP5, CABP7, CACNA1B, CACNG3, CACNG5, CACNG7, CAD, CALHM4, CALML3, CAMKK1, CAMTA2, CARD11, CARHSP1, CARTPT, CASQ1, CATSPER1, CATSPERG, CBLC, CBY3, CCDC112, CCDC136, CCDC141, CCDC33, CCDC42, CCDC43, CCDC62, CCL1, CCL11, CCNC, CCT2, CD207, CD300LB, CD44, CD68, CDH12, CDK13, CDK20, CDK5RAP3, CDRT15L2, CEACAM21, CELF1, CENPC, CENPK, CEP350, CEP57, CEP95, CETN1, CFAP47, CFAP52, CFAP90, CFHR3, CGB1, CGB3, CGB7, CHD3, CHRNB1, CHRNE, CIMAP1C, CLDN10, CLDND1, CLEC11A, CLEC18B, CLEC1B, CLRN1, CMC4, CNGA3, CNNM1, CNOT4, CNTNAP1, COL1A1, COL5A3, COL6A3, COPB2, COPRS, COQ2, COQ5, COQ6, CORO1A, COX10, COX17, COX4I1, COXFA4, CPLANE2, CPT1B, CPT1C, CREBBP, CRIPT, CRK, CRLF3, CRYBA1, CSNK1D, CSNK2B, CST2, CSTB, CTCFL, CTSG, CTSO, CTU2, CUL3, CUTA, CWC27, CXCL14, CYB561A3, CYB5D2, CYBB, CYC1, CYP11B1, CYP11B2, CYP1A1, CYP2A13, CYP2A6, CYP2U1, CYP4A22, CYREN, CYTH1, D2HGDH, DAP, DAZ1, DBNDD2, DCDC1, DCLRE1B, DCST1, DDX27, DDX49, DEF6, DEFB105A, DEFB105B, DEFB115, DEFB135, DEMA1, DEPDC7, DGKD, DGLUCY, DHDDS, DHDH, DHODH, DHRS13, DHRS3, DHX29, DHX35, DHX58, DHX9, DIO2, DLGAP1, DLGAP2, DLL1, DMAC2, DMXL1, DNAH2, DNAH9, DNHD1, DOCK7, DOLPP1, DPAGT1, DPH7, DPY30, DRC11, DRC8, DRG2, DTX1, DTX3, DUOXA2, DUS1L, DUSP10, DYNLRB2, DYRK1B, ECD, ECH1, EDF1, EDIL3, EEF1B2, EEF1D, EFCAB13, EFHC1, EGLN2, EHD3, EID2, EIF2D, EIF2S1, EIF3G, EIF3H, EIF3L, EIF4EBP3, EIPR1, ELK1, ELMOD3, ELOB, EMC7, EML6, EMX2, EPHX3, EPHX4, EPN1, EPS8L2, EPX, ERBB2, ERBB3, ERCC5, ERCC6L, ERCC6L2, ERVV-2, ETV4, EXOC1, EXOC3, EXOSC10, EXOSC5, F2R, F2RL1, FAM220A, FAM222A, FAM222B, FAM32A, FAM50A, FAM81B, FAM86B1, FAM90A1, FANK1, FAXC, FBLN7, FBN1, FBXL6, FBXO10, FBXO17, FBXO27, FBXO6, FBXW10B, FCGRT, FDX1, FFAR3, FGFRL1, FH, FIGLA, FIGN, FILIP1L, FITM2, FKBP10, FLAD1, FNDC1, FNTB, FOSB, FOXA2, FOXA3, FOXC2, FOXF1, FOXH1, FOXI3, FOXJ1, FOXL1, FOXN1, FRA10AC1, FRAS1, FRG2B, FSD2, FTSJ1, FUT2, FUZ, FXR2, FXYD7, FYB2, FZD4, FZD7, GABARAP, GAD2, GAGE12C, GBP2, GBP6, GDPD1, GEMIN7, GFI1B, GFOD2, GFPT1, GFPT2, GGNBP2, GGPS1, GGT6, GH2, GIP, GJB3, GJC1, GK, GLP2R, GLRX5, GMFG, GMPPA, GNB5, GNG8, GOLGA4, GOLGA6L1, GP1BA, GP6, GPATCH1, GPC1, GPER1, GPI, GPR20, GPS1, GREB1, GREM1, GRIK3, GRK7, GRWD1, GSDMA, GSKIP, GSR, GTF2F1, GTF3A, GUCY2D, H3-5, HASPIN, HAUS5, HAUS8, HBB, HBG1, HCN1, HDLBP, HEMK1, HID1, HIKESHI, HINT2, HIPK1, HIPK3, HIPK4, HK2, HLA-F, HLX, HNF1A, HNRNPA2B1, HOMER2, HOXA3, HOXD13, HOXD4, HOXD8, HPN, HRAS, HS6ST2, HSD17B12, HSFY1, HSH2D, HSPA14, HSPB7, HSPBP1, HSPE1, HTR1D, HTR3E, HTR4, IDH3B, IER5, IFIT1B, IFIT3, IFNA5, IFNGR1, IFNL2, IFNL3, IGF2, IGFN1, IGLON5, IKZF1, IL11, IL17REL, IL31, IL3RA, IL6R, IMP4, INIP, INTS2, IQGAP1, IQGAP3, IRF8, IRS2, ISY1-RAB43, ITGA1, ITGB4, ITPKB, IWS1, JADE2, JDP2, JPH3, KARS1, KASH5, KAT5, KCNAB3, KCNC3, KCNE5, KCNH7, KCNJ12, KCTD18, KIAA1958, KIF11, KIF1A, KIF26B, KIF3A, KIF7, KIR3DL3, KISS1, KLC3, KLF11, KLHL15, KLHL34, KLK1, KLK11, KLK3, KLK5, KMT2C, KMT5A, KRAS, KRT2, KRT222, KRT24, KRT33A, KRT33B, KRT34, KRT36, KRT38, KRT9, KRTAP20-3, KSR1, LARP1, LCE2A, LCE3D, LDB1, LEMD1, LENG8, LGALS4, LGALS9, LGALS9B, LHX6, LIMD2, LINGO2, LIPC, LMF1, LNPEP, LONP2, LRPAP1, LRRC45, LRRC74A, LRRC75A, LRRN4, LRTM2, LSG1, LSM7, LTBP2, LTBR, LYPD4, LYPLA1, LYRM9, LZTS3, MAB21L2, MACF1, MAF1, MAFK, MAG, MAGEA2B, MAGEB5, MAGIX, MAK, MANBAL, MAP7D2, MAPK14, MAPK7, MAPK8IP2, MAPKAP1, MAPKAPK5, MATN3, MBOAT7, MBTPS2, MCM3AP, MCM4, MECR, MED29, MEIOC, MEOX1, METTL17, MFAP1, MFSD6L, MGAT5B, MGME1, MIA2, MLC1, MLLT6, MLNR, MLST8, MLX, MMADHC, MMP9, MMS19, MOB4, MPHOSPH9, MPLKIP, MPP3, MPRIP, MRM2, MRPL22, MRPL23, MRPL24, MRPL27, MRPL33, MRPL41, MRPL44, MRPS12, MRPS15, MRPS21, MRPS23, MRPS26, MRPS34, MS4A7, MSMO1, MSRB1, MT1B, MTBP, MTCL2, MTG1, MTG2, MTHFSD, MTMR7, MTREX, MX1, MXRA5, MYADM, MYH1, MYH4, MYH6, MYO15A, MYOM2, MYT1L, NAA20, NAB2, NAGS, NANOS2, NANS, NAT2, NCOR1, NCR3LG1, NDUFA10, NDUFAF3, NDUFB11, NEURL4, NIBAN1, NIBAN3, NIPSNAP3A, NKAPL, NKIRAS2, NKX2-1, NLGN4X, NLRP12, NLRP2, NLRP4, NME1, NME6, NMT1, NMUR1, NOC2L, NOL6, NOTUM, NPC1, NPHP4, NPSR1, NR1D1, NR4A3, NRP2, NSD3, NT5M, NTF4, NTMT1, NUCB1, NUDC, NUDT6, NUDT7, NUDT9, NXPH2, OC90, OGG1, OPA3, OR10R2, OR1C1, OR1Q1, OR2AT4, OR2F1, OR2L5, OR2Y1, OR4F3, OR4K13, OR51L1, OR51Q1, OR56A1, OR5C1, OR5D13, OR6B1, OR6Y1, ORM1, ORMDL3, OSR1, OTOP2, OTOP3, OTUD6B, OTULINL, OVOL1, P2RX1, P3H4, P4HB, PAM, PBK, PCDHB10, PCDHB16, PCDHGC5, PCNP, PCYT2, PDCD2, PDCL, PDE12, PDE4A, PDIA4, PDK2, PDPK1, PDPN, PDYN, PEMT, PER1, PFAS, PFKFB4, PFKM, PFKP, PGBD1, PGS1, PHB1, PHKA2, PHKG2, PHYKPL, PIF1, PIGY, PIH1D2, PIK3R5, PIM2, PIN1, PITPNA, PITX3, PKD1L3, PLA2G12B, PLA2G2C, PLAT, PLCD1, PLCXD2, PLD6, PLEKHA4, PLEKHM1, PLEKHM2, PLXNA3, PMEL, PMEPA1, PNPT1, POLD4, POLDIP2, POLE2, POLR3E, POMC, POU1F1, PPOX, PPP1CB, PPP1R18, PPY, PRB4, PRKAB2, PRKCG, PRKCQ, PRKD2, PRKRIP1, PRND, PROKR2, PROX1, PROX2, PROZ, PRPF4, PRPS1, PRR14, PRR19, PRR21, PRR23D2, PRR35, PRR4, PRSS55, PRX, PSG1, PSMB5, PSMC4, PSMD11, PSMD3, PSMD7, PTBP3, PTGFRN, PTHLH, PTK2, PTPRE, PTX3, PUS1, PUS3, PUS7, PYGB, PYROXD1, QPCT, QRICH2, RAB5B, RAB5C, RAB7A, RABEP1, RAD51C, RAD9A, RADIL, RASD1, RASD2, RASL12, RBM10, RBM12, RBM14-RBM4, RBM26, RBM28, RBM33, RBM8A, RBMY1A1, RCC1L, RCOR1, RCVRN, RD3, RENBP, RETREG1, RFWD3, RGS7, RHOB, RHOQ, RIC8B, RIF1, RILPL2, RIMBP2, RIMOC1, RMDN2, RNF130, RNF167, RNF20, RNF222, RNF24, ROBO2, RORC, RP9, RPA2, RPAP2, RPF2, RPL27A, RPL28, RPL37A, RPRML, RPS15A, RRBP1, RRM1, RRP8, RSPO4, RTN4, RUNDC3A, S100A1, SAA4, SAAL1, SACM1L, SAP130, SAP30, SARS2, SCD, SCIMP, SCLT1, SCNN1G, SCO1, SCRN1, SCRN2, SCT, SCYL1, SDHA, SDR9C7, SEC13, SEC14L2, SEC14L4, SEC14L6, SEC63, SELE, SELENOI, SELENOS, SEMA6C, SENP3, SERTAD1, SF3B5, SGSM2, SH2D3C, SHANK3, SHC2, SHCBP1, SIM1, SIN3A, SIPA1L2, SIPA1L3, SKA2, SKAP1, SLC17A9, SLC23A1, SLC25A16, SLC25A19, SLC25A31, SLC25A39, SLC25A4, SLC2A12, SLC2A13, SLC30A1, SLC33A1, SLC34A1, SLC38A12, SLC38A7, SLC38A8, SLC46A1, SLC6A12, SLC8B1, SLC9A3, SLFN14, SLFN5, SMARCC2, SMARCD2, SMC2, SMCR8, SMG6, SMG9, SMN1, SMYD5, SNAI3, SNRNP25, SNRPF, SNX14, SNX18, SOCS7, SON, SORL1, SP2, SPACA4, SPATA24, SPC25, SPEF1, SPEM2, SPHK2, SPMAP1, SPNS2, SPRED3, SPTBN4, SRC, SREBF1, SRGN, SRM, SRSF2, SRSF9, SRY, SSC4D, SSTR4, STAC2, STARD5, STIMATE-MUSTN1, STOML2, STOML3, STOX2, STRN4, STT3B, STXBP6, SUB1, SUCLA2, SUCNR1, SUGT1, SUMF2, SUPT4H1, SUPT5H, SUPT6H, SYNC, SYT5, SYT6, SYT9, TAF1L, TAMM41, TAPT1, TARM1, TAT, TAX1BP3, TBC1D20, TBC1D28, TBC1D3, TBC1D3B, TBC1D3D, TBC1D3L, TBCD, TCERG1, TCERG1L, TCF15, TCF23, TCF24, TEAD1, TEDC1, TEKT3, TENT4B, TEPSIN, TEX261, TEX48, TFAP2C, TFPT, TG, TGM3, THAP6, THY1, TIMCC, TIMM13, TIMM17A, TIMM8A, TIMMDC1, TIMP1, TIPE3, TLCD2, TLE5, TLR1, TLR2, TMCO6, TMED6, TMEM101, TMEM106B, TMEM11, TMEM132A, TMEM147, TMEM150B, TMEM201, TMEM220, TMEM230, TMEM235, TMEM250, TMEM255B, TMEM53, TMEM65, TMEM91, TMTC3, TMUB2, TNFRSF13B, TNIP2, TNNI3, TNNT1, TNS3, TOB1, TOMM7, TOP1, TP53TG3B, TPST1, TRAF1, TRAP1, TRAPPC11, TRAPPC12, TRAPPC2, TRIM11, TRIM29, TRIM65, TRIR, TRIT1, TRMT1L, TRPM4, TRPM5, TRPV3, TSKS, TSPAN10, TSPAN17, TSPAN9, TSPY1, TSPYL2, TSSK2, TSSK4, TTC19, TTC3, TTC31, TTC32, TTC4, TTC8, TTYH2, TUBA4A, TUBGCP3, TVP23C, TWSG1, TXNL4B, UBA1, UBA3, UBE2G1, UBE2O, UBE2S, UBE3D, UGT1A6, UIMC1, UMAD1, UNC119, UNC119B, UNC80, UPF2, URB1, UROD, USP17L18, USP24, USP3, USP49, USP51, USPL1, UTP18, VARS1, VAT1, VCX3B, VEZT, VIPR1, VIT, VN1R5, VPS11, VPS29, VPS33A, VPS41, VPS52, VRK3, VSIG10L, VSTM1, VWC2, WBP11, WBP2, WBP4, WDR12, WDR33, WDR36, WDR37, WDR70, WDR74, WDR87, WFS1, WNK1, WRAP53, WTIP, XAGE1B, XRN2, XYLB, YARS2, YEATS2, YIF1B, YME1L1, ZBTB20, ZBTB45, ZC3H15, ZDBF2, ZDHHC16, ZFAND6, ZFC3H1, ZFP3, ZFPM1, ZHX1, ZHX3, ZIC4, ZIK1, ZKSCAN5, ZMAT3, ZMYND15, ZNF143, ZNF148, ZNF225, ZNF281, ZNF283, ZNF320, ZNF385C, ZNF408, ZNF41, ZNF426, ZNF48, ZNF488, ZNF512B, ZNF543, ZNF569, ZNF580, ZNF581, ZNF585A, ZNF587B, ZNF596, ZNF677, ZNF680, ZNF747, ZNF766, ZNF773, ZNF776, ZNF785, ZNF816-ZNF321P, ZNF830, ZNF883, ZNG1A, ZNG1F, ZRSR2, ZSCAN18, ZSWIM9, ZXDA, ZZEF1

Column: 41556_2025_1760_MOESM2_ESM.xlsx-Supplementary_Table_1-Unnamed_10
Genes (1155): ABCA1, ABCC1, ABCC3, ABCF3, ABHD4, ABHD5, ABHD6, ABRAXAS1, ABTB1, ACADVL, ACER1, ACMSD, ACP6, ACTR3B, ADA, ADAMTS12, ADAMTS9, ADCY7, ADGRA1, ADGRF4, ADH4, ADIPOR1, ADNP, ADRA1D, AGAP4, AGK, AGPAT1, AGXT2, AKIRIN2, AKR1C3, AKTIP, ALG11, ALLC, ALMS1, ALOX15, ALOXE3, AMMECR1, AMOTL1, ANAPC7, ANKLE2, ANKMY2, ANKRD10, ANKRD17, ANKRD22, ANKRD34C, ANKRD6, AOC1, AP1S1, AP2B1, AP3S1, AP3S2, AP5M1, APLN, APLNR, APOA2, APOBEC3D, AQP12A, ARAF, ARHGAP23, ARHGAP33, ARHGAP36, ARID5A, ARL4C, ARMCX6, ARPIN-AP3S2, ARVCF, ASB12, ASCL4, ASF1A, ASTL, ATAD1, ATAD5, ATF1, ATG4A, ATG9A, ATL2, ATL3, ATM, ATP11B, ATP1A1, ATP2A3, ATP5F1C, ATP5ME, ATP5MF-PTCD1, ATP5MK, ATP6AP2, ATRN, ATXN2, AURKB, AVPI1, AXIN2, B3GAT2, BABAM1, BABAM2, BAG6, BATF3, BBS9, BCL2L12, BCL7C, BCL9L, BET1L, BEX5, BHLHE23, BICD2, BIN3, BLVRA, BMP7, BNIP3, BOLA2, BOP1, BRAP, BRCC3, BRIX1, BTBD10, BTN2A1, C11orf21, C14orf39, C15orf62, C19orf53, C1D, C1orf198, C1orf216, C1orf54, C1orf56, C21orf58, C7orf57, C8orf74, CA1, CABLES2, CACNG6, CAD, CADM3, CALHM3, CAMKK2, CAMLG, CAP1, CAPRIN1, CARD9, CASK, CATSPER2, CATSPER4, CBX1, CBX4, CBX6, CC2D2B, CCDC152, CCDC187, CCDC42, CCL17, CCL20, CCL25, CCNL1, CCNO, CCR9, CCT2, CD68, CD7, CDC16, CDC20, CDC23, CDC26, CDK2, CDK2AP1, CDX4, CEBPZ, CELF1, CENPI, CENPV, CEP295, CER1, CERS3, CETN3, CFAP410, CFAP47, CFP, CHAF1B, CHCHD3, CHD7, CHERP, CHGB, CHIC1, CHM, CHMP1B, CHMP4B, CHMP4C, CHMP6, CHRNA3, CHRNA6, CHST11, CIAO3, CIPC, CISD1, CIT, CITED2, CLK2, CLSPN, CLTCL1, CMPK1, CMTR1, CNOT10, CNOT11, CNOT2, CNPPD1, CNTLN, CNTNAP3, COA6, COA7, COL11A1, COL11A2, COL14A1, COL5A2, COMMD1, COMMD8, COQ5, CORO1A, CORO7-PAM16, COX10, CPED1, CPOX, CPSF7, CPXM1, CRAT, CRK, CSNK2A2, CSNK2A3, CSNK2B, CSPG5, CSTB, CSTF2, CSTF2T, CT47A1, CT47A11, CT47A3, CT47A7, CT55, CTBP2, CTDNEP1, CTF1, CTNNBL1, CTPS1, CTU2, CWC27, CXorf49, CXorf66, CYB5B, CYC1, CYP2U1, CYP4F3, CYREN, CYTL1, DARS1, DAZ2, DAZ3, DBF4, DBNDD1, DBNDD2, DBX2, DCTD, DDB1, DDIAS, DDX10, DDX21, DDX39B, DDX5, DEFB105A, DEGS2, DENND11, DENND3, DES, DESI2, DGKA, DGKE, DHH, DHODH, DHRS7, DHX15, DHX16, DHX29, DHX37, DIS3L2, DKC1, DLG1, DMAC2L, DMRTC1B, DNA2, DNAH9, DNAI2, DNAJC15, DNAJC2, DNAJC5, DNAJC6, DNER, DNM1L, DOCK2, DOLPP1, DONSON, DPH1, DPH3, DPPA3, DRC7, DRG1, DROSHA, DSCC1, DSG4, DTNB, DTX3L, DUSP14, DUSP22, DYRK2, EARS2, ECHS1, ECSCR, ECT2, ECT2L, EDDM3B, EEPD1, EFS, EGLN3, EIF1B, EIF2B2, EIF2B4, EIF2D, EIF2S2, EIF3E, EIF4E2, EIF4ENIF1, ELOB, EMC1, ENO1, ENO3, ENTPD4, EOLA2, ERBB3, ERBIN, ERCC3, ERCC6L2, ERI2, ERICH2, ESF1, ESRP2, ESYT3, ETAA1, EXOC7, EZH2, F2RL3, FAABTP, FAM171A2, FAM180A, FAM3A, FAM81B, FAT3, FBN3, FBRSL1, FBXL16, FBXL18, FBXW5, FCF1, FCRL4, FECH, FERMT1, FFAR4, FGD3, FGF22, FIRRM, FMC1-LUC7L2, FMO5, FN1, FNDC11, FOSL1, FOXA1, FRMD8, FRMPD3, FSIP2, FTO, FTSJ1, FUBP3, GAB3, GADD45GIP1, GAGE2B, GALP, GAR1, GBP1, GBP6, GCGR, GDF3, GDF5, GDPD2, GDPD3, GEMIN2, GEMIN5, GGT5, GHR, GID8, GIMAP1-GIMAP5, GJA9, GJC2, GLCE, GMNC, GNAL, GNPDA1, GOLGA2, GOLGA6L1, GOLGA6L6, GON7, GOPC, GOSR2, GP5, GPATCH2, GPI, GPR82, GPRIN3, GREB1, GRIA4, GRM6, GRTP1, GSKIP, GTF2A2, GTF2F1, GTF2H1, GTF2H3, GTF3A, GTPBP10, GTPBP6, H2AB1, H2AC21, H4C11, H4C14, H4C4, HAGHL, HAL, HAPLN3, HARS2, HAS2, HASPIN, HAUS3, HBEGF, HDAC2, HDX, HEATR1, HEATR6, HERC2, HES4, HEY1, HIGD1B, HIVEP1, HLA-DQA1, HMBS, HMGCS1, HMGN1, HNRNPM, HOXA1, HOXA2, HPS1, HS6ST2, HSPD1, HTR1D, HTRA2, HYAL4, ICE1, ID1, IFNAR2, IFNK, IFT122, IFT56, IFT70A, IGLON5, IL15RA, IL36R, IMMP2L, IMP3, IMPG1, ING1, INTS12, INTS6, INTS7, IQCF6, IRF2BP2, IRF7, ISY1, ITFG1, ITIH6, ITPKC, JADE2, JAKMIP1, JPH1, JRKL, KCNH1, KCNMB4, KCTD10, KCTD14, KDM5D, KIAA1143, KIAA1210, KIF17, KIF18A, KIF26B, KLHDC3, KLHL15, KLRK1, KNOP1, KNSTRN, KPNB1, KRR1, KRT14, KRT5, KRT8, KRTAP9-6, KRTCAP3, KTN1, LAMP3, LARP7, LATS1, LATS2, LCMT1, LDHC, LENG8, LEO1, LEP, LEUTX, LGALS9, LGALS9B, LIMD2, LIMS4, LLPH, LPP, LRATD1, LRP11, LSM10, LSM11, LSM2, LTK, LTV1, LYSMD1, MACF1, MAGEA2B, MAGEB4, MAN2A2, MAP3K15, MAP3K2, MAPK13, MAPK1IP1L, MAPK4, MARS2, MASP1, MAVS, MBOAT1, MBTPS1, MCTS1, MEAF6, MED14, MED17, MED25, MED28, MED6, MED8, MEPCE, METAP1, METTL14, MFAP4, MFRP, MGAT4B, MGAT5, MGMT, MINDY1, MLLT10, MMEL1, MMS19, MOAP1, MOGAT3, MPG, MPHOSPH6, MPRIP, MPZ, MREG, MRGBP, MRM3, MRNIP, MROH8, MRPL22, MRPL30, MRPL36, MRPL4, MRPL49, MRPL50, MRPL51, MRPL57, MRPS16, MRPS17, MRPS18B, MRPS23, MRPS34, MRPS6, MRS2, MSI1, MSR1, MTERF3, MTFMT, MTRR, MVK, MVP, MYEF2, MYH11, MYH3, MYH6, MYO9A, MYOT, NAA15, NAALADL1, NADK2, NAGA, NAGLU, NAPG, NARS1, NARS2, NBPF8, NBPF9, NCAPH2, NCK2, NCOA5, NDN, NDUFB4, NDUFS2, NDUFS3, NDUFS7, NEDD1, NEK2, NEUROG3, NFE2L2, NFIC, NKAPD1, NLE1, NLRP3, NME6, NMNAT1, NMUR1, NOC2L, NOL10, NOL9, NOP16, NOP56, NOS2, NPEPL1, NPTX2, NR1H2, NRROS, NSUN5, NT5C1B-RDH14, NTS, NUDT12, NUP155, NUP188, NUP54, NUS1, NUTF2, OAS1, OOSP2, OPHN1, OR13C9, OR1L6, OR1S1, OR2A12, OR2D3, OR2L13, OR2T10, OR2T29, OR4C13, OR4F15, OR51Q1, OR52B6, OR5K1, OR6B1, OR6C76, OR6K2, OR6X1, OR8U1, ORM1, OSBP, OXER1, P2RX5, P2RX7, PABPC1L2A, PAK1IP1, PARN, PARP12, PARP15, PASD1, PCARE, PCDH19, PCDHB11, PCDHB3, PCDHGA5, PCDHGB1, PCID2, PCNP, PDCD10, PDCD1LG2, PDE12, PDK3, PDSS1, PET117, PFDN6, PFKFB2, PGD, PGRMC2, PHC2, PHETA1, PHEX, PHF24, PHLDB2, PIDD1, PIERCE2, PIGY, PJA1, PKD1, PLA2G3, PLA2G7, PLAAT5, PLAGL1, PLAUR, PLCXD1, PLEKHG1, PLEKHG3, PLEKHG6, PLEKHM2, PLK4, PLOD2, PMF1-BGLAP, PNPLA7, POC1B-GALNT4, PODNL1, POLA1, POLD2, POLE, POLR2B, POLR3A, POLR3B, POLRMT, POPDC1, POSTN, POTEB, POTED, POTEJ, POU2F1, POU3F4, POU6F1, PPIAL4D, PPIH, PPIL1, PPM1E, PPP1R9B, PPP2R1A, PPP3CA, PPP4R3A, PPP5C, PPP6C, PRAMEF1, PRAMEF17, PRAMEF18, PRAMEF6, PRAMEF8, PRDM1, PRDM13, PRF1, PRH2, PRKDC, PRMT9, PRNP, PROX1, PRPF19, PRRT2, PRSS2, PSMA3, PSMA6, PSMC3, PSMD14, PSMG1, PSMG2, PTCHD3, PTGES3, PTGR3, PTPN21, PTPN3, PTPRA, PUM3, QTMAN, RAB11FIP4, RAB30, RAB9A, RABGGTA, RABL3, RAD51, RANBP9, RARS2, RASAL2, RASGEF1C, RBBP4, RBBP5, RBM17, RBM25, RBM41, RBMY1A1, RBP5, RBX1, RCC1, RECQL, REM1, RESF1, RFT1, RGL4, RGP1, RGPD1, RIC1, RILPL1, RIMS4, RINT1, RIOK1, RLF, RMDN2, RNASEH2A, RNF113A, RNF126, RNF167, RNF186, RNPS1, ROMO1, RP1, RPE, RPL11, RPL12, RPL18, RPL18A, RPL19, RPL24, RPL37, RPL8, RPL9, RPLP2, RPP25, RPRD1B, RPS27, RPS3, RPS3A, RPS6KB1, RPS8, RPTOR, RPUSD3, RPUSD4, RRP12, RRP9, RTF2, RTN4IP1, RUMY1, RUSF1, SAE1, SAMD9L, SAP30BP, SARDH, SAT1, SCAMP5, SCAP, SCGB2A2, SDCBP, SDHC, SDHD, SDS, SEC16A, SEC24B, SELENOF, SELENOT, SEMA3G, SEMA5A, SENP3, SERP2, SERPINA12, SETBP1, SETD1A, SETD4, SF3A3, SF3B5, SHANK2, SHPRH, SIGLEC5, SIMC1, SIPA1L3, SKAP1, SLC16A10, SLC17A9, SLC25A28, SLC25A37, SLC27A2, SLC2A13, SLC30A10, SLC38A7, SLC39A10, SLC44A2, SLC45A4, SLC46A1, SLC4A1AP, SLC4A7, SLC5A11, SLC66A3, SLCO4C1, SLFN14, SMAGP, SMARCA5, SMARCAL1, SMARCB1, SMC1B, SMC2, SMG1, SMIM23, SMLR1, SMO, SNAP23, SNRPB2, SNRPD3, SNW1, SNX30, SOBP, SOX30, SOX4, SOX9, SP4, SP7, SPAG4, SPATA13, SPATA31A5, SPC24, SPCS3, SPDEF, SPDYE2B, SPECC1, SPEF1, SPG11, SPRR4, SPTA1, SRBD1, SRM, SRMS, SRP68, SRP9, SSC5D, SSR2, ST6GALNAC6, STAB1, STC2, STEEP1, STK32B, STMN3, STRA6, STRAP, SUFU, SULT1A4, SULT1B1, SUSD2, SWI5, SYK, TAF10, TAF1C, TAF2, TAF4, TAF5, TAPBPL, TBC1D17, TBC1D2, TBC1D3I, TBCK, TBX3, TBXT, TCF21, TCP1, TDG, TFRC, TGFB2, TGFB3, TGIF1, TGM4, TGM5, THBD, THBS3, THOC1, THSD7A, THSD7B, TIMELESS, TIMM17A, TIMM9, TIMP1, TIPE2, TLCD3B, TLE2, TLE5, TLR8, TM4SF5, TMED3, TMEM132C, TMEM151B, TMEM184B, TMEM205, TMEM235, TMEM236, TMEM250, TMEM273, TMEM68, TMEM89, TMUB1, TNFAIP1, TNFRSF18, TNFRSF6B, TNPO3, TOMM22, TOMM34, TOP1, TP53TG3, TP53TG3B, TP53TG3D, TPD52L3, TPM1, TPPP2, TRIM34, TRIM52, TRMT6, TRMT61A, TRPC5, TRPM3, TRPV3, TRUB2, TSEN15, TSEN34, TSEN54, TSNARE1, TSPAN14, TSPYL1, TSSK4, TSTD1, TTC23, TTL, TTLL5, TUFM, TXN, UBA5, UBA7, UBE2O, UBE3D, UBIAD1, UBL4B, UBN2, UBTF, UCKL1, UFL1, UGT1A9, UIMC1, ULK2, UMPS, UNG, UPB1, UPK3A, UQCRC1, UROS, USP11, USP17L13, USP17L30, USP24, USP9X, UTP18, UTP20, UTP25, UTP6, UXT, VAMP2, VARS1, VARS2, VEPH1, VGLL4, VNN1, VPS25, VPS26B, VPS28, VPS36, VPS37C, VPS39, VPS53, VPS54, VTA1, VWA7, VWC2L, WBP1L, WDR12, WDR38, WDR46, WDR59, WDR64, WDR75, WDSUB1, WRAP53, WSB1, XAB2, XAGE5, XCR1, XIAP, XKR5, XKRX, XRN2, XYLT1, YIF1A, YIPF4, YPEL1, YRDC, YTHDC1, YWHAE, YWHAQ, ZBED11, ZBTB6, ZBTB7A, ZBTB7B, ZCCHC12, ZCCHC3, ZCCHC8, ZCRB1, ZFAND4, ZFC3H1, ZG16, ZNF18, ZNF189, ZNF200, ZNF217, ZNF235, ZNF257, ZNF266, ZNF280C, ZNF286A, ZNF300, ZNF304, ZNF417, ZNF429, ZNF436, ZNF471, ZNF565, ZNF605, ZNF613, ZNF638, ZNF646, ZNF660, ZNF674, ZNF683, ZNF687, ZNF764, ZNF786, ZNF816-ZNF321P, ZNFX1, ZNHIT1, ZNHIT3, ZRSR2, ZSWIM1, ZSWIM2, ZWINT
